Paper: PMC10101222
Gene lists read by software from the paper's tables and supplementary files (Rummagene). Names were converted to human gene symbols, whatever the organism studied; row order is not kept.

Column: v1.xml-Table_1-Genes
Genes (12): ADGRE1, CCL2, CCL22, CD81, EFS, GAPDH, GATA3, HAVCR1, MGAT3, MRC1, RNASE11, TFRC
